Source: Rummagene, which extracts columns of genes from supplementary tables. Genes are given as human symbols even where the study used another organism, and not in the table's order.

Genes (61): MACIR, IRF8, POU3F1, PRKCQ, COG6, BLK, CD40, CD5, MED1, ACOXL, UBASH3A, RASGRP1, IRAK1, NAA25, SMIM20, MMEL1, PADI4, PTPN22, IL2RA, DDX6, FCGR2A, LBH, JAZF1, ETS1, ANKRD55, CDK4, AFF3, CD28, CLNK, GRHL2, PLCL2, TRAF6, TAGAP, CDK6, WDFY4, IL6R, REL, RUNX1, GATA3, CEP57, EOMES, CCR6, ARID5B, STAT4, RCAN1, SPRED2, IL2RB, SYNGR1, RAD51B, C1QBP, CD226, TLE3, IRF5, ZNF438, CD2, CTLA4, IKZF3, PTPRC, CDK2, TNFAIP3, TEC
Column: 41598_2020_64659_MOESM1_ESM.doc-2-Gene
Caption: one-third of this risk is associated with the human leukocyte antigen (HLA) locus5, specifically HLA-DRB**1**  Supplementary information

Genes (19): IL2RB, IL6R, PADI4, LBH, MMEL1, CD40, RAD51B, RUNX1, STAT4, CD226, ETS1, IRF5, TAGAP, CEP57, IKZF3, CTLA4, TEC, OCA2, GATA3
Column: 41598_2020_Article_64659.nxml--Gene
Caption: The present findings do not show replicable association of individual SNPs with RA. Among **1**  Association analysis of the replicated SNPs as single markers in cohort 1 and cohort 2 and the joint analysis (only SNPs with P ≤ 0.1 are shown)PControlsPADI4CD226IRF5RUNX1CEP57STAT4IL2RBTAGAPCD40TDP52GATA3MMEL1TECLBHETS1RAD51BTNXNDC11CTLA4IL6RIKZF3

Paper: PMC7217883
